Paper: PMC5846812
Source: Rummagene, which extracts columns of genes from supplementary tables. Genes are given as human symbols even where the study used another organism, and not in the table's order.

Column: gim2017102a.nxml--Gene_no_of_mutation_carriers_percentage_n_121
Genes (10): C9orf72 CHCHD10 CTSF CYP27A1 GRN PSEN1 PSEN2 SQSTM1 TARDBP UBQLN2

Column: gim2017102x2.xlsx-Supplementary_Material_S2-gene
Caption: Click here for additional data file
Genes (9): C9orf72 CHCHD10 CYP27A1 GRN PSEN1 PSEN2 SQSTM1 TARDBP UBQLN2

Column: gim2017102x3.xlsx-Supplementary_Material_S4-EXOME
Caption: Click here for additional data file
Genes (94): ALS2 ANG APOE APP ARHGEF28 ARSA ATXN1 ATXN2 BTNL2 C9orf72 CCNF CHCHD10 CHGB CHMP2B CHRNA3 CHRNA4 CLN5 CSF1R CTSC CTSD CTSF CX3CR1 CYP27A1 DAO DCTN1 DPYSL3 ELP3 EPHA3 EPHA4 ERBB4 ERLIN2 FGGY FIG4 FLNC FUS GBA1 GLE1 GRN HEXA HEXB HFE HLA-DRA HLA-DRB5 HNRNPA1 HNRNPA2B1 ITM2B ITPR2 KCNN1 KIF17 KIFAP3 MAOB MAPT MATR3 NEFH NOTCH3 NPC1 NPC2 OPTN PFN1 PNPLA6 PON1 PON2 PON3 PPARGC1A PRKAR1B PRNP PRPH PRPH2 PSEN1 PSEN2 RAB38 SETX SIGMAR1 SMN1 SOD1 SORL1 SPART SPG11 SQSTM1 TAF15 TARDBP TBK1 TBP TMEM106B TOMM40 TREM2 UBQLN2 UNC13A VAPB VCP VEGFA VPS13C VPS54 ZNF512B

Column: gim2017102x3.xlsx-Supplementary_Material_S4-PANEL
Caption: Click here for additional data file
Genes (23): ALS2 ANG ATXN2 CHMP2B CLN5 CYP27A1 DCTN1 FIG4 FUS GRN MAPT OPTN PLA2G6 PSEN1 PSEN2 SETX SOD1 SPART TARDBP VAPB VCP VEGFA VPS54

Column: gim2017102x4.xlsx-Supplementary_Material_S5-Gene
Caption: Click here for additional data file
Genes (42): ALS2 ANG APP ARHGEF28 ARSA ATXN2 CCNF CHCHD10 CHRNA4 CTSD CTSF DCTN1 ELP3 EPHA4 FIG4 FLNC GBA1 GRN HEXA ITPR2 KIFAP3 MATR3 NEFH NOTCH3 NPC1 OPTN PNPLA6 PRPH PSEN1 PSEN2 SETX SORL1 SPART SPG11 SQSTM1 TAF15 TARDBP TBK1 TBP TOMM40 VPS13C ZNF512B
